Paper: PMC5239981
Gene lists read by software from the paper's tables and supplementary files (Rummagene). Names were converted to human gene symbols, whatever the organism studied; row order is not kept.

Column: PPAR2017-5789714.nxml--Gene
Genes (7): CCL2, IL1B, CCN2, GAPDH, NPPA, BCL2, NPPB
